Paper: PMC11176080
Gene lists read by software from the paper's tables and supplementary files (Rummagene). Names were converted to human gene symbols, whatever the organism studied; row order is not kept.

Column: 41588_2024_1767_MOESM4_ESM.xlsx-TableS6_Antibodies-Supplementary_Table6_Antibodies_used_in_this_study
Genes (11): SMARCA1, BAZ2A, RSF1, BAZ1B, BAZ1A, BPTF, CECR2, WAPL, CTCF, RAD21, SMARCA5
